Paper: PMC11895181
Gene lists read by software from the paper's tables and supplementary files (Rummagene). Names were converted to human gene symbols, whatever the organism studied; row order is not kept.

Column: 12864_2025_11427_MOESM2_ESM.xlsx-Supplementary_Table_2-Sample
Genes (16): ANXA4 C1orf21 DNAL4 EMC4 ENC1 FOXM1 FTH1 LDHA LITAF MPG NUFIP2 PTGES RACK1 RCN1 SERPINH1 TMX2

Column: 12864_2025_11427_MOESM4_ESM.xlsx-Supplementary_Table_4-gene
Genes (11): ACADM ATP6V0E1 ATP6V1E1 CASP7 COL4A1 COX6B1 CRKL PDGFRB PDHB PHKG1 PPP1CC

Column: 12864_2025_11427_MOESM4_ESM.xlsx-Supplementary_Table_4-Unnamed_4
Genes (9): ATP6V1E1 CBL COL4A1 COX6C HSP90AB1 LAMTOR2 PDGFRB PPP1CC SDHB
